Paper: PMC7699331
Gene lists read by software from the paper's tables and supplementary files (Rummagene). Names were converted to human gene symbols, whatever the organism studied; row order is not kept.

Column: cancers-12-03440.nxml--Marker
Caption: three of the markers: CD69+ Th cells, CD28+ Tcyt cells and NKG2D+ Tcyt cells (**Table 2**)  The correlation of expression of immune markers in tumour tissue and bloodCD4CD28CD69PD-1CTLA-4TregCD8NKG2DNKCD19CD86CD80HLA-DRCD14CD163PD-L1
Genes (12): CD14, CD163, CD19, CD274, CD28, CD4, CD69, CD80, CD86, CD8A, CTLA4, KLRK1
